Paper: PMC8353147
Source: Rummagene, which extracts columns of genes from supplementary tables. Genes are given as human symbols even where the study used another organism, and not in the table's order.

Column: Table1.XLSX-Table_S1-Unnamed_2
Caption: Click here for additional data file
Genes (434): IGF2R, TTR, PRDX6, F12, THBS4, HSPA1B, VWF, ERN1, C1R, C4A, PON3, LCP1, SERPINA11, COL6A1, PLXDC2, ICAM1, ALDH1A1, AFM, CPN2, F13B, PPBP, EIF4A2, RNASE1, HPSE, PEPD, TAGLN2, CD109, LMTK2, C6, UBB, KRT1, MAN2A1, HRG, CSTA, ITIH4, LAMB1, FGFBP2, AOC3, CRP, TNC, HSPA5, ALDOB, GNPTG, CST3, SERPIND1, SERPINA1, APOA1, PLG, G6PD, MMRN2, MBL2, LGALS3BP, ITIH2, ECI1, SRGN, RBP4, BLVRB, NID1, ITGB1, HABP2, HGFAC, TUBB, CFHR3, AMBP, HRNR, GRIP1, CCL18, VCAM1, ATRN, COL6A3, SFTPB, DSG1, BCHE, APOA2, LRP1, NRP1, RPL12, GAPDH, GGH, SERPING1, FBN1, ENPP2, F13A1, HPR, GSS, PLTP, LAMP1, CSF1R, F5, AZGP1, PTPRS, SERPINC1, LYVE1, FBLN1, FCRL5, CDH1, PCOLCE, STOX2, KRT31, TKT, FN1, APOF, SNED1, KLKB1, C1RL, C4BPA, HSP90AB1, MRC1, YWHAE, COMP, IGFBP2, FGA, ADGRF5, LYZ, NOTCH3, IGF2, RTN4RL2, HBA1, ADA2, CACNA2D1, SSC5D, LDHB, IGFBP6, C5, APOA4, SERPINA6, ADIPOQ, KIT, CP, CR2, TTN, MASP2, PZP, PCYOX1, PSMA5, CFP, LDHA, PROC, KRT7, CRTAC1, LBP, REG1A, RPS6, PROZ, CFHR5, ANPEP, ZYX, MGP, BTD, CNTN1, KRT5, ITIH3, F9, PDIA3, ITIH1, FGB, PVR, MMP2, C8A, CD5L, GPLD1, SPARC, FLNA, C1QC, AHSG, PGLYRP2, LAMP2, PDIA6, CTSA, PTPRG, CST6, APCS, HSPD1, GPX3, KLK11, PF4, F11, KRT81, S100A8, SBSN, C1QA, SERPINF1, CPN1, SHBG, ANGPTL3, ZG16B, RNH1, GLIPR2, SERPINF2, SERPINA3, CFH, H4C1, ACAN, IGFALS, KRT6A, H6PD, CASP14, ALCAM, CALR, PGLYRP1, F7, APOD, DEFA1, FAH, JCHAIN, APOH, C6orf120, TIMP1, ICOSLG, CHL1, ASGR2, OIT3, SAA2-SAA4, OLFM1, FCGR3A, BPIFB1, ROBO4, THBS1, PRSS3, UMOD, A2M, IL6ST, COL18A1, HSPG2, SOD3, LCAT, ICAM2, TLN1, CD163, PEBP4, LCN2, COLEC11, IGFBP3, PPIA, SELENOP, SAA2, VCL, MST1, TIMP2, CLEC3B, QSOX1, B2M, APP, S100A12, RELN, IGFBP7, APOC4, SAA1, ATP5F1B, LUM, MMRN1, PTGDS, KRT8, TF, CFI, TNXB, C9, CKM, TGFBI, GC, FGG, KRT14, CCDC3, VASN, PTGES3, CETP, LTA4H, DSP, ACTB, LPA, C18orf63, KRT18, KRT9, HBB, YWHAZ, CPB2, FETUB, HSP90AA1, CFHR2, TREML1, MAN1A1, KRT74, PROCR, PKM, CDH13, NEO1, HLA-A, PCSK9, INHBC, KNG1, ADAMTSL4, CD14, HLA-C, MINPP1, CNDP1, KRT17, VNN1, IGLL5, IL1RAP, FLG2, TCN1, FUCA2, APOM, AGT, FCGBP, SPP1, IGFBP4, POSTN, SPP2, PFN1, KRT2, ABI3BP, C8B, RNASE4, C4B_2, ADGRG6, APOA5, APOC1, ALB, FGL1, PRSS1, GSN, PPA2, SLC3A2, PRDX1, ARF5, C3, ANG, CADM1, SPARCL1, CTSS, F2, CFD, GP5, SERPINA10, B4GAT1, CA1, PDCD6, APOL1, ACTN1, FCN2, CD44, CCL14, DBH, S100A9, APOE, SERPINA5, ENG, B3GNT2, MMP9, ALDOA, IGLL1, A1BG, GRN, MASP1, MCAM, ADAMTS13, CRISP3, NCAM2, DMBT1, C4BPB, VIM, C2, TFRC, ECM1, KRT16, C1S, GAPDHS, C8G, APOB, EEF1A1, MPO, SELP, SELL, HBD, EFEMP1, SERPINA7, HPX, FCN3, C1QB, LTBP1, PON1, HP, F10, HSPA8, SOD1, PRDX2, CDH5, ITGA2B, PIGR, HSP90B1, KRT10, MEGF8, GSR, ISLR, PROS1, LTF, ORM1, S100A7, APOC3, RARRES2, ANTXR2, APMAP, IGF1, COLEC10, C7, OAF, SERPINA4, CFHR4, LRG1, PGK1, FLG, TIE1, ACTC1, DPEP2, ENO1, PRG4, DSG2, PI16, CDHR2, CD99, CLU, NCAM1, VTN, TUBA1C, CAT, HEG1, PTPRJ, CHGA, KIF21A, DSC2, NPM1, ORM2, GP1BA
